Gene lists read by software from the paper's tables and supplementary files (Rummagene). Names were converted to human gene symbols, whatever the organism studied; row order is not kept.

Genes (357): ADSS2, AIDA, AIMP1, AKR1B1, ANKRD49, ANXA1, ANXA2, AP1AR, APOOL, ARF4, ARHGAP18, ARIH2, ARMC1, ARMC10, ARPC1A, ARPC2, ARPC5L, ARPP19, ATMIN, ATP5F1C, ATP5MG, ATP5PF, ATPAF1, AZI2, AZIN1, BCAS2, BECN1, BIRC5, BLVRA, BOD1, BTF3, BZW2, CALM3, CAPZA1, CASP7, CBX1, CCDC59, CCDC77, CCNA2, CCNB1, CCNC, CCNG1, CCNG2, CCT3, CCT6A, CDK1, CDO1, CENPA, CENPH, CEP19, CHCHD4, CHMP4B, CHSY1, CIAO2A, CIBAR1, CISD2, CKS2, CLNS1A, CNOT4, COPS2, COPS6, COPS8, CS, CSDE1, CSNK1A1, CSTF2T, CTNNA1, CWC15, CYRIB, DCTN2, DEK, DENR, DESI2, DNAJA1, DNAJB6, DNAJC15, DNAJC8, DNTTIP2, DPY30, DTD1, DUT, DYNLL1, DYNLRB1, E2F5, EEF1A1, EEF2, EIF1, EIF1AX, EIF2S2, EIF3H, EIF3L, EIF4A2, EIF4E, ELF2, ELOB, ELOC, EMC2, EMC3, ERH, FAM204A, FAM76A, FBXO9, FKBP3, FLT3, FOXK2, FRMD4B, FTL, FUNDC1, G3BP1, GCSH, GJA1, GLRX, GLRX3, GLUL, GNB1, GNG5, GON7, GSPT1, GTPBP10, H2AZ1, HBS1L, HDHD2, HIKESHI, HINT1, HIPK3, HMGB1, HMGB3, HNRNPDL, HNRNPK, HPRT1, HSP90B1, HSPA8, HSPD1, IDH1, IFT20, ILF2, ISCA1, JOSD1, KBTBD2, KCNE3, KIF20A, KMT5A, KNSTRN, KPNA2, KRCC1, KRR1, LARP4, LARP7, LDHA, LRRC59, LSM14B, LSM5, MAP1LC3B, MAPRE1, MCFD2, MCRS1, METTL14, MFF, MORF4L1, MOSPD1, MPC1, MPHOSPH6, MRAS, MRPL10, MRPS7, MRS2, MRTO4, MTA3, MTFR1, MTFR1L, MTHFD2, MYCBP, NACA, NAP1L1, NCBP2, NDUFV2, NET1, NFYB, NPM1, NRBF2, NSRP1, NUDT15, NUDT3, ODC1, OR10AD1, OSGIN2, PA2G4, PABPC4, PABPN1, PBX2, PDCD10, PDCD5, PEBP1, PFDN4, PFDN6, PFN2, PGRMC1, PIGC, PITPNA, PKIA, PLEKHA3, PNN, POLR1D, POLR2H, POP7, PPA1, PPP1CB, PPP1CC, PPP2R2B, PRELID1, PRPS1, PSMA2, PSMA6, PSMD7, PSME1, PTGR1, PTGR2, PTPA, PTPN2, PUM3, PYURF, RAB21, RAB22A, RAB30, RABIF, RAD23B, RAD51AP1, RAN, RAP1A, RBBP4, RBM17, RBM8A, RBX1, RHOA, RHOQ, RND2, RNF14, RNF4, RNF7, RPF2, RPL10, RPL10A, RPL11, RPL12, RPL13, RPL15, RPL18A, RPL19, RPL21, RPL22L1, RPL23, RPL23A, RPL26, RPL29, RPL3, RPL30, RPL36AL, RPL37, RPL4, RPL5, RPL7, RPL7A, RPL7L1, RPL9, RPS11, RPS12, RPS15, RPS15A, RPS17, RPS2, RPS23, RPS24, RPS25, RPS3A, RPS4X, RPS6, RRP1, RTRAF, RWDD4, SDHAF4, SENP7, SEPHS1, SERBP1, SET, SETD4, SETD7, SF3B6, SFT2D1, SINHCAF, SKP1, SLC39A6, SLC44A2, SLTM, SMAP1, SMIM13, SNAP23, SNX2, SNX5, SOCS5, SOD1, SOS1, SOWAHB, SP2, SPIC, SRP9, ST13, STIP1, STX8, SUCLA2, SUCLG1, SUMO2, TAF13, TAF1D, TAF5L, TERF1, TESK2, THOC7, THUMPD3, TIMCC, TMA16, TMEM254, TMOD3, TOM1L1, TOMM20, TPK1, TTF2, TUBB, TUSC2, TXNL1, UBAP1, UBE2D3, UBE2E3, UBE2L3, UBE2N, UBE2V2, UCHL5, USP16, UXS1, VAMP7, VBP1, VMA21, VPS26A, VPS45, WBP11, WBP4, WSB1, YBX1, YKT6, YPEL2, YPEL5, YWHAQ, ZC3H14, ZCRB1, ZFAND6, ZFP36L2, ZNF75D, ZNRF1
Column: supp_gr.277372.122_Supplemental_Tables-20230207.xlsx-S5-Unnamed_7
Caption: Supplemental Material

Genes (14): ARPP19, CBX1, EEF1A1, FAM204A, FAM76A, FKBP1A, HDHD2, KIF2A, PABPN1, RBM8A, RPF2, RPL23, YWHAE, ZFAND6
Column: supp_gr.277372.122_Supplemental_Tables-20230207.xlsx-S6-Unnamed_9
Caption: Supplemental Material

Genes (67): AFTPH, AOC2, ARPC1A, ARPC5, ATF4, BUB3, BZW2, CA1, CALM2, CBX1, CD164, CDKN3, CENPA, CRIPTO, CSTF2T, CUL4B, DNAJA1, DNAJC8, EEF1A1, ETF1, FAM161A, HBS1L, HMGB1, HNRNPM, IGBP1, JOSD1, KBTBD2, LARP4, LDHA, LGALSL, LSM14B, MAPRE1, MBIP, MTHFD2, MZT1, NAP1L1, NCBP1, NMT1, NPM1, OTX2, PDRG1, PITPNA, PLS3, PPP2CB, PPP4R2, PTGR1, RAB18, RAN, RHOA, RNASE6, RPL18A, RPL26, RPL3, RPS8, RRAGC, SH3BGRL2, SLTM, SRP14, STIP1, TAF13, TAF5L, TMEM254, TMEM263, UBE2V2, WDR45B, YWHAQ, ZC3H14
Column: supp_gr.277372.122_Supplemental_Tables-20230207.xlsx-S7-Unnamed_9
Caption: Supplemental Material

Paper: PMC10078295
